Paper: PMC12100860
Source: Rummagene, which extracts columns of genes from supplementary tables. Genes are given as human symbols even where the study used another organism, and not in the table's order.

Column: 41065_2025_449_MOESM1_ESM.docx-1-Primer_name
Genes (6): ATG9A, ELL, FBXO21, KDSR, LSM11, SMAD7
